Paper: PMC10104777 (part 1 of 2)
Gene lists read by software from the paper's tables and supplementary files (Rummagene). Names were converted to human gene symbols, whatever the organism studied; row order is not kept.

Column: 41417_2022_577_MOESM1_ESM.xls-Brown_IS-TCGA_HNSCC_WGCNA_Brown_IS
Caption: where high expression of genes was associated with decreased 5-year survival (DS) (Supplementary File **1**)  Supplementary File 1
Genes (182): ABHD17B, ACAP2, AFF1, AGO1, AGO4, AHDC1, AMPD3, APAF1, APC, APPL1, APPL2, ARHGEF3, ARID2, ASTE1, ATAD2B, ATP9B, ATXN7, ATXN7L1, BAZ2B, BICRAL, BTBD9, C16orf86, C1QTNF4, C8G, CACNA1A, CAMSAP1, CAPN7, CCNG2, CCR10, CDC14B, CDC14C, CDC50A, CHADL, CPEB3, CRTC1, CXADR, DBP, DIPK2A, DLG5, DMXL1, DUSP16, ELF2, EMSY, EPG5, ERBIN, FAM53A, FARP2, FBXL17, FCHO2, FOXD4L1, FUZ, GALNT4, GCHFR, GNMT, GPR75, GPT, GTF2IRD2, HECTD4, HERC1, HERC2, HGSNAT, HIPK1, HIVEP1, HOOK3, HYCC2, IMPG1, ING4, INO80D, IQCB1, ITSN2, KANK3, KAT6A, KAT6B, KCNMB2, KIAA1671, KIF27, KLF3, KMT2C, LOC728743, LRRC8B, MAGI3, MAP3K13, MAP3K5, MARF1, MAST4, MAU2, MBLAC2, MBNL1, MBNL3, MBTD1, MFSD6, MGA, MON2, MRTFB, MSH3, MSL2, MTF1, MTMR12, MYO6, MYSM1, NBPF14, NCK1, NPB, NPFF, NR2C2, OTULIN, P2RY4, PARD6A, PBRM1, PCF11, PER2, PHACTR4, PHIP, PIGN, PIKFYVE, PITPNM3, POGZ, PPARA, PPARGC1B, PPIP5K2, PPP1R3D, PRCD, PRKCH, PROCA1, PRRT1, PRRT3, PTPN13, PUM2, RBM33, RBM38, RBSN, RC3H1, RESF1, S100A4, SBF1, SENP7, SERTAD2, SETD1B, SETMAR, SGPP2, SH3RF2, SIGIRR, SIRAL2, SLC16A8, SLC35A5, SMCHD1, SP1, STAT3, STOX2, SYNJ1, SYNRG, SZT2, TBC1D4, TET2, TNKS, TOP2B, TSHZ1, UBN2, USP33, USP49, WASF2, WDR47, WDR5B, YPEL3, YTHDC2, ZBTB1, ZBTB39, ZNF17, ZNF236, ZNF317, ZNF37A, ZNF407, ZNF41, ZNF562, ZNF597, ZNF619, ZNF644, ZNF678, ZNF775, ZNF81, ZNF836, ZNF845

Column: 41417_2022_577_MOESM1_ESM.xls-Brown_DS-TCGA_HNSCC_WGCNA_Brown_DS
Caption: where high expression of genes was associated with decreased 5-year survival (DS) (Supplementary File **1**)  Supplementary File 1
Genes (165): ABL2, ACLY, ADAM10, AGPS, ALG3, ANKRD40, ANO6, AP2M1, ARCN1, ARMC1, ARSJ, ASGR1, ASPH, ATF6, ATP11A, AZIN1, BCORL1, C3orf52, CD44, CDC42BPB, CDK8, CGB2, CMIP, COG6, COPA, COPB1, CPNE8, CPSF2, CRIM1, DCAF5, DDX21, DGCR6L, DYNC1H1, ECE2, EGFR, EIF2A, EIF2AK2, EIF2AK4, EIF3C, EIF5A2, FAM120B, FAM91A1, FITM2, FTO, FUBP1, FUBP3, FXR1, GATC, GOPC, GPATCH2L, GPHRB, GPR180, HABP4, HEATR3, HERC3, HOXA1, HYCC1, HYOU1, IARS1, IFNLR1, IGF1R, IL1RAP, IPO7, IRS1, ISG20L2, ITGA6, ITPRID2, JAG1, KIF16B, KLF10, KLF7, KPNA3, KPNA4, LAMA3, LIMA1, LONP2, LPCAT2, LRP5, MAGT1, MAP3K20, MCFD2, MGAT2, MICAL2, MMGT1, MSN, MSX1, MTDH, MTSS1, MYH9, MYO1B, MYOF, MYORG, NAMPT, NCKAP1, NCSTN, NLN, NMD3, NOCT, NOMO2, PAPOLA, PARVB, PCDHGB2, PCNX1, PCNX4, PCSK1N, PDZD8, PIGS, PIP5K1A, PLEC, POTEE, POTEF, POTEM, PPFIBP1, PPIL4, PSMD2, PTPN9, RAG1, RASAL2, RCOR1, RNF115, RNF217, ROBO3, RSPRY1, SEC23A, SEC62, SELENOT, SERINC1, SERINC3, SLC25A43, SLC38A7, SLC41A1, SLC71A2, SLC7A1, SMURF2, SNX12, SNX6, SOAT1, STEEP1, SUPT20H, SYNC, TANC2, TBCK, TCEAL3, TES, TM9SF2, TMEM245, TMEM87B, TOP1, TRIM32, TSC22D2, TSPAN5, UBE2NL, UBE2W, UGGT1, ULBP3, VAMP7, VCL, WASHC5, WDR3, WDR44, WWC2, XPR1, YIPF6, YWHAG, ZNF746

Column: 41417_2022_577_MOESM1_ESM.xls-Cyan_IS-TCGA_HNSCC_WGCNA-Cyan_IS
Caption: where high expression of genes was associated with decreased 5-year survival (DS) (Supplementary File **1**)  Supplementary File 1
Genes (594): ABCA7, ABCB1, ABCD2, ABI3, ACAP1, ACOXL, ADAM28, ADARB2, ADGRG5, ADORA2A, AGAP2, AICDA, AIPL1, AKAP5, AKNA, ALDH2, ALPK1, ANGPTL6, ANKRD44, ANKRD55, APBB1IP, APOBEC3H, APOBR, ARB2A, ARHGAP15, ARHGAP25, ARHGAP26, ARHGAP30, ARHGAP4, ARHGAP45, ARHGAP9, ARHGEF6, ARMH1, ARRDC2, ARRDC5, ART4, ASAH1, ATP2A3, ATP8A1, B3GAT1, BATF, BCL2, BCL2L11, BCL2L14, BFSP2, BHLHA15, BIN2, BIRC3, BLK, BLNK, BTK, BTLA, C11orf21, C12orf56, C1QTNF2, C2CD4B, CACNA2D4, CADM4, CARD8, CARD9, CARMIL2, CASR, CBLN2, CCDC170, CCDC88B, CCDC97, CCL17, CCL19, CCL21, CCL22, CCR2, CCR4, CCR5, CCR6, CCR7, CCR8, CD160, CD180, CD19, CD1C, CD1E, CD2, CD200R1, CD22, CD226, CD244, CD247, CD27, CD28, CD37, CD38, CD3D, CD3E, CD3G, CD40LG, CD48, CD5, CD52, CD6, CD69, CD7, CD79A, CD79B, CD8A, CD8B, CD96, CDC42SE2, CEACAM21, CELF2, CEND1, CEP120, CERK, CFAP54, CFLAR, CFP, CHRNA6, CIITA, CIMAP1B, CLEC10A, CLEC17A, CLEC4C, CLEC9A, CLIC2, CLNK, CNOT6L, CNR2, COL23A1, COL6A5, CORO1A, COXFA4L3, CPA3, CPNE5, CR1L, CR2, CRB2, CREB3L3, CRLF2, CRTAM, CSF2RA, CSF2RB, CSK, CST7, CTLA4, CTSW, CUL9, CX3CR1, CXCL13, CXCR3, CXCR4, CXCR5, CXCR6, CXorf65, CYFIP2, CYP4Z1, CYSLTR1, CYTH1, CYTIP, DBH, DCANP1, DCP2, DENND1C, DENND2D, DERL3, DNAH8, DOCK10, DOCK2, DOCK8, DOK3, DPYSL2, DTHD1, DUSP8, ENPP6, ENTPD1, EOMES, ESR1, ETV6, EVI2A, EVI2B, EVPLL, F5, FAM107B, FAM13B, FAM177B, FAM53B, FAM78A, FASLG, FCAMR, FCER1A, FCER2, FCGBP, FCHO1, FCMR, FCRL1, FCRL2, FCRL3, FCRL4, FCRL5, FCRL6, FCRLA, FFAR4, FGD2, FGD3, FLI1, FLT3, FMNL3, FNBP1, FOXD4L6, FOXP3, FRMD4A, FUCA1, FUT7, GAB3, GAPT, GBP7, GCSAM, GFI1B, GHRL, GIMAP1, GIMAP4, GIMAP5, GIMAP6, GIMAP7, GIMAP8, GJD3, GK, GMFG, GMIP, GP5, GPA33, GPR15, GPR171, GPR174, GPR18, GPR25, GPR31, GPR55, GPR65, GPRIN3, GRAP, GRAP2, GRAPL, GRIN3A, GTSF1L, GYPC, GZMB, GZMK, GZMM, HCLS1, HDC, HEMGN, HERPUD1, HSF5, HSH2D, HVCN1, ICAM2, ICAM3, ICAM4, ICOS, ID2, IDO2, IGFLR1, IKBKE, IKZF1, IKZF3, IL10, IL10RA, IL12B, IL12RB1, IL16, IL17A, IL17REL, IL18RAP, IL1R2, IL2, IL21, IL21R, IL22RA2, IL23R, IL26, IL2RB, IL2RG, IL3RA, IL9R, INPP1, INPP5D, INSM1, IPCEF1, IRAG2, IRF4, IRF8, IRGQ, ITGAD, ITGAL, ITGB7, ITK, ITM2A, JADE1, JAK3, JAKMIP1, JAML, JCHAIN, KCNA2, KCNA3, KCNJ10, KDM8, KEL, KIF21B, KIF25, KIR3DL1, KIR3DL2, KLF2, KLHDC7B, KLHL6, KLKB1, KLRB1, KLRC2, KLRC3, KLRC4, KLRD1, KLRF1, KLRG1, KLRK1, LAT, LAX1, LCK, LCN10, LGALS2, LGALS9, LILRA4, LIMD2, LIME1, LPIN1, LPIN2, LPXN, LSP1, LTA, LTB, LTC4S, LY75, LY9, LYZ, MADD, MAN1C1, MAP3K14, MAP4K1, MAST3, MEF2B, MEI1, MFNG, MLLT6, MMAA, MMP19, MMP25, MMRN1, MPEG1, MS4A1, MS4A2, MSLN, MYO1F, MYO1G, N4BP2L1, NAALADL1, NAIP, NCF1, NCF4, NCKAP1L, NCR1, NCR3, NEFH, NEURL1B, NFKBID, NIBAN3, NLRC3, NLRP14, NOTCH1, NPHS1, NUGGC, NUP210, OR52N4, OTULINL, P2RX1, P2RY10, P2RY13, P2RY14, P2RY8, PAK3, PALD1, PAQR8, PARP15, PARVG, PAX5, PDCD1, PEAK3, PIK3CG, PIK3IP1, PIK3R3, PIK3R5, PIK3R6, PIM2, PLA2G2D, PLA2G4A, PLAC8, PLCB2, PLCG2, PLCL2, PLD4, PLEKHG7, PNOC, POU2AF1, PPM1K, PPM1M, PPP1R16B, PREX1, PRF1, PRKCB, PRPSAP1, PRSS36, PSTPIP1, PTGDS, PTGIR, PTPN18, PTPN22, PTPN7, PTPRC, PTPRCAP, PVRIG, PYHIN1, RAB33A, RAB37, RAB39B, RAB42, RAMP3, RASAL3, RASGEF1B, RASGRP1, RASGRP2, RASGRP3, RASSF2, RASSF5, RBP5, RCSD1, RFX5, RGL1, RGL4, RGS13, RHOF, RHOH, RHOXF1, RINL, RIPOR2, RND1, RNF125, ROBO1, RORB, RPGRIP1, RTP5, RUBCNL, RUFY4, S100B, S1PR4, SAMD3, SAP30L, SASH3, SCML4, SELL, SELPLG, SEMA4D, SH2D1A, SH2D1B, SH2D3C, SHISAL2A, SIDT1, SIGLEC6, SIGLEC8, SIRPG, SIT1, SKAP1, SLA, SLA2, SLAMF1, SLAMF6, SLAMF7, SLC12A3, SLC14A1, SLC18A2, SLC25A45, SLC25A53, SLC49A3, SLFN12L, SLFN14, SMAP2, SMARCA2, SNAI3, SNX20, SOCS1, SP140, SP5, SPATA32, SPIB, SPIC, SPN, SPNS3, SPOCK2, SSTR3, ST8SIA4, STAG3, STAP1, STAT5A, SUSD3, SYNE3, SYT15, TAGAP, TAS1R3, TASL, TATDN2, TBC1D10C, TBX21, TCEANC, TCL1A, TDRD10, TENT5C, TESC, TESPA1, THEMIS, TIFAB, TIGIT, TIPE2, TLR1, TLR10, TLR5, TLR9, TMC8, TMEM156, TMEM168, TMEM273, TMIGD2, TNFRSF11A, TNFRSF13B, TNFRSF17, TNFRSF1B, TNFRSF4, TNFSF8, TP53INP1, TP73, TPSAB1, TPSB2, TPSD1, TRAF1, TRAF3IP3, TRAT1, TREML1, TREX1, TSHR, TSPAN32, TTBK1, TTC16, TTC24, TULP1, TVP23A, TXK, TXNIP, TYK2, UBASH3A, UBD, UBE2J1, UCP2, UNC119B, UNKL, UPB1, UPK3A, VCAM1, WAS, WDFY4, WDR48, WIPF1, XBP1, XCL2, XCR1, XKR4, XPC, YPEL1, ZAP70, ZBP1, ZBTB32, ZC3H12D, ZIK1, ZNF101, ZNF366, ZNF382, ZNF558, ZNF671, ZNF763, ZNF80, ZNF831

Column: 41417_2022_577_MOESM1_ESM.xls-Cyan_DS-TCGA_HNSCC_WGCNA-Cyan_DS
Caption: where high expression of genes was associated with decreased 5-year survival (DS) (Supplementary File **1**)  Supplementary File 1
Genes (287): ABHD12B, ADGRE1, ADGRG1, ADM, ADRA2C, AMMECR1L, ANGEL1, ANKFN1, ANTXR2, APMAP, ARHGDIG, ARTN, ASNS, ATP2C2, ATP6V0D2, B3GNT4, B4GALNT1, BAG2, BBS2, BCAM, BCHE, BEX3, BIVM, BRMS1L, C1QL4, C5orf15, CA12, CATSPER1, CDK5R2, CDK6, CDR2L, CFAP251, CFAP263, CHORDC1, CLC, COL28A1, COL4A6, CRCP, CREG2, CTH, CTSL, CWC22, CXorf49B, CYP4F11, DDX10, DDX18, DHCR7, DIPK1A, DLL3, DLX1, DLX2, DNAAF9, DNAH14, DPF1, DTD2, DYNC2LI1, EFNA1, EHBP1, ERCC3, ESF1, F2RL1, FAM234B, FKBP9, FOXA2, FTL, GAL, GAL3ST1, GALNS, GAST, GCSH, GLG1, GNAI2, GOLGA5, GRAMD2A, H2BW1, HBE1, HBG1, HBG2, HDAC9, HDIP1, HES7, HEXB, HHLA1, HILPDA, HMGA2, HOXA10, HOXA11, HOXB8, HOXC12, HTR1D, HTR2C, IFI27, IFIT5, IFITM3, IGF2BP2, IL36R, INHA, INPP5A, INSIG2, IRX2, IRX4, ITFG1, KCTD12, KDM5B, KIF3C, KLC3, KLHL7, KMT5B, LAPTM4B, LARGE2, LCLAT1, LGALS3BP, LGMN, LHX5, LIPA, LMAN2L, LRRC69, LTO1, MAFK, MANBA, MAP4K4, MAP7D3, MBIP, MC1R, MCEMP1, MCHR2, ME1, MET, MISP, MLXIPL, MOAP1, MOGS, MPP1, MRGBP, MS4A15, MTA1, MXRA7, MYH10, NAT16, NCBP2, NEK6, NFS1, NGRN, NKX2-1, NKX2-8, NOD1, NPPB, NPTN, NQO1, NUMBL, NXPH1, ODR4, OLR1, OR51B5, OR5M11, OSGIN1, P2RY6, PAGE4, PAIP1, PAWR, PCDHGA1, PCID2, PDGFA, PDIA4, PDIA5, PDZD7, PFN2, PGM3, PHKA1, PHLDB2, PLA2G10, PLAC1, PLAUR, PLS3, PLTP, PLXNB3, PMS2, PNO1, POMT2, POR, PPFIA1, PPME1, PPP1R18, PRKAB2, PRPH, PSMD11, PTDSS1, PTHLH, RAB20, RASGRF1, RBMS1, RBP1, REC114, RETN, RGS19, RILPL1, RNASE3, RNF128, RRN3, RRP15, RTN4R, RUSF1, SAA1, SC5D, SCHIP1, SDCCAG8, SDS, SEMA4F, SGTB, SIAH1, SLC11A1, SLC30A10, SLC31A2, SLC35E4, SLC38A6, SLC3A2, SLC45A2, SLC4A3, SLC5A12, SLC7A11, SLC7A6, SLC7A8, SMYD3, SNAPC1, SP140L, SPINK1, SPP1, SRCIN1, SRXN1, ST13, STC2, STK3, STRN3, STT3A, STX1A, SUGCT, SUN1, SYNJ2BP, SYT1, SYT12, SYT14, SYT7, TBCE, TCEAL1, TCEAL4, TCEAL5, TCEAL8, TCEAL9, TCFL5, TEX261, TGM2, TGM4, TMC7, TMED10, TMED4, TMEM158, TMEM179, TMEM181, TMEM184B, TMEM185B, TMEM230, TMEM52B, TOMM20, TPD52L1, TPP1, TRIM51, TRIM6, TRMT61B, TTC8, TTL, UBE2E3, UBE2Q1, UNC50, VEGFC, VKORC1L1, VPS37D, VSIG4, WDR20, XAGE2, XPNPEP3, YY1, ZDHHC8, ZFAND3, ZFP42, ZNF114, ZNF556, ZP1

Column: 41417_2022_577_MOESM1_ESM.xls-DarkOrange_IS-TCGA_HNSCC_WGCNA-DarkOrange_IS
Caption: where high expression of genes was associated with decreased 5-year survival (DS) (Supplementary File **1**)  Supplementary File 1
Genes (533): AASS, ABCA13, ABCA2, ABCA6, ABCB4, ACACB, ACRV1, ACSL6, ACTL10, ACVR2A, ADAM33, ADAMTS10, ADAMTS17, ADCY5, ADCY6, ADD3, ADGRG2, AFF3, AHRR, AKAP19, AKR1A1, ALDH16A1, AMIGO1, AMIGO3, ANK3, ANKRD13A, ANKRD16, ANKRD6, ANKS1B, ANO2, ANO8, AOPEP, AP3B2, ARHGAP24, ARHGEF26, ARHGEF28, ARID5B, ARK2C, ARNT2, ARSG, ASCL4, ASRGL1, ATOSA, AVPR2, B3GALT2, B3GALT5, B9D2, BANK1, BCKDHA, BCL11A, BCL6, BEND5, BHLHE22, BICRA, BMF, BOC, BTNL9, C10orf105, C1orf115, C22orf31, C2CD4D, C3orf70, CA5B, CACNA1B, CACNA1D, CACNA2D3, CACNB2, CACNB4, CADPS2, CAMKV, CARF, CATSPER3, CBFA2T3, CBR3, CBX7, CCAR2, CCDC25, CCDC88C, CD302, CDH23, CDK19, CENPP, CEP68, CFAP69, CFAP91, CGNL1, CHAD, CHDH, CHMP7, CHPT1, CHST6, CLDN10, CLGN, CLIC6, CLUL1, CNR1, CNTN3, COL21A1, COL4A4, COL6A6, COL9A1, COL9A2, CP, CPE, CRACD, CSMD1, CYP27A1, CYP4X1, CYP7B1, DBX2, DCC, DCLRE1C, DDX43, DEAF1, DENND11, DLGAP1, DMGDH, DMRTA1, DNAH1, DNAH7, DNAJC28, DOC2B, DOT1L, DPT, EEF2K, EEIG2, EFHC2, EHF, EIF2AK3, ELAPOR1, ELN, ENPP3, ENTPD4, EPB41, EPHB6, EPHX3, ERC2, ERO1B, ETV2, EYA2, FADS2, FAIM2, FAM107A, FAM171A1, FAM184A, FAM184B, FAM193A, FAM221A, FAM3B, FAXDC2, FDCSP, FGFR2, FHIP2B, FMO3, FOXE1, FOXF1, FOXN1, FOXO4, FOXP2, FRZB, FYB2, GABRP, GALNT16, GATM, GCK, GCNT2, GFRA1, GJA9, GK3, GLCCI1, GNA14, GNB3, GNG7, GOLGA7, GP1BA, GPAT4, GPC2, GPLD1, GPRASP1, GRIN2A, HAAO, HDAC6, HECA, HID1, HIF3A, HPGDS, HS3ST4, HS3ST6, HUNK, IBA57, ICA1, IGFBPL1, IKZF4, IL34, INA, INKA1, INMT, INTS10, IQCN, IRAK3, IRS4, IRX6, ISL1, ITPRIPL1, JMY, KATNAL2, KCNAB3, KCNG3, KCNN3, KCNT2, KEAP1, KIAA0825, KIAA1217, KIRREL3, KIT, KITLG, KL, KLF11, KLHL14, KLHL15, KREMEN1, KSR1, KYAT3, L3MBTL4, LARGE1, LARP4B, LGR5, LRP6, LRRC4B, LRRN1, LRRN4CL, LSAMP, LTK, M1AP, MAGI1, MAGIX, MAP2K6, MAP2K7, MAP3K6, MAP7D2, MASP2, MCF2L, MECOM, MEGF10, MEGF6, MFAP4, MGAT3, MLLT1, MOXD1, MROH8, MTARC2, MTHFR, MTMR8, MTUS1, MYB, MYCN, MYH14, MYLIP, MYO3A, MYO5C, NAALADL2, NCALD, NCOA1, NEXMIF, NKX2-3, NLGN4Y, NOS2, NPPC, NR1D2, NR2F1, NR3C2, NRCAM, NRG3, NRXN1, NSUN6, NSUN7, NTF3, NTN1, NTN3, NTRK2, NUDT18, NUDT8, NYNRIN, OCA2, ODF4, ORAI2, OSR1, OTUD7A, OXER1, OXGR1, OXNAD1, PABPC4L, PACSIN1, PARD3B, PARM1, PAX1, PBX1, PCGF3, PDE3B, PDE8B, PENK, PER3, PGAP1, PGPEP1, PIK3C2B, PIWIL4, PKHD1L1, PLAAT5, PLCXD1, PLEKHG1, PLEKHG4, PLEKHG6, PLEKHH2, PLPP3, PLSCR4, PNMA3, PNMA8B, PODXL, PODXL2, POU2AF3, POU6F1, PPP2R2A, PRDM1, PRDM2, PRELP, PRKAR2B, PRND, PRRG3, PRSS12, PSD3, PSD4, PTN, PTPRS, PXYLP1, PYROXD1, RAB3D, RABEP2, RAI2, RANBP17, RASSF9, REEP4, REM1, REPIN1, RERG, RFTN2, RGMA, RHBDL3, RIC3, RIPOR3, RNF150, RNF19A, RNF212, ROBO2, ROPN1B, RORA, RPH3AL, RPS6KL1, RSPO1, SASH1, SATB1, SBK1, SCAMP5, SCN11A, SCN3A, SCUBE2, SELENBP1, SELP, SEMA5A, SH3BP2, SH3BP5, SH3BP5L, SHE, SIM2, SLAIN1, SLC16A11, SLC16A6, SLC17A3, SLC1A1, SLC1A2, SLC25A10, SLC26A11, SLC27A5, SLC35E2B, SLC60A1, SLC6A16, SLC9A4, SLC9A9, SLIT1, SLITRK5, SMIM19, SMPDL3B, SNX31, SOWAHA, SOX2, SOX21, SOX8, SPATA13, SPHK2, SPIN3, SPINK13, ST6GAL1, SUSD4, SVIP, TACC1, TACR1, TAS2R3, TCERG1L, TCIM, TGFBR3, TLCD4, TLE2, TMEM132B, TMEM132C, TMEM150C, TMEM151B, TMEM200C, TMEM220, TMEM71, TMT1A, TMTC2, TNFAIP2, TNFRSF13C, TNFRSF18, TNFRSF19, TNRC6C, TNXB, TRIM67, TRMT44, TRMT9B, TRPV4, TRPV6, TSPAN12, TSPAN8, TSPOAP1, TSSK4, TTC23L, TTC28, UMODL1, USP44, USP54, USP9Y, VASH2, VPREB3, VWCE, WDPCP, WDR37, WDR49, WDTC1, WNK3, XKR5, XKR7, ZBED3, ZBTB18, ZBTB40, ZBTB7C, ZC3H6, ZCCHC18, ZFAND4, ZFP14, ZFP2, ZFP28, ZFP3, ZFP30, ZFP82, ZKSCAN7, ZMAT1, ZNF100, ZNF132, ZNF136, ZNF181, ZNF214, ZNF25, ZNF250, ZNF253, ZNF257, ZNF260, ZNF283, ZNF300, ZNF324, ZNF333, ZNF345, ZNF347, ZNF354C, ZNF414, ZNF420, ZNF43, ZNF439, ZNF445, ZNF461, ZNF470, ZNF471, ZNF493, ZNF497, ZNF501, ZNF506, ZNF518A, ZNF529, ZNF540, ZNF546, ZNF561, ZNF566, ZNF568, ZNF569, ZNF570, ZNF571, ZNF578, ZNF582, ZNF599, ZNF606, ZNF621, ZNF625, ZNF626, ZNF652, ZNF665, ZNF667, ZNF701, ZNF705A, ZNF709, ZNF711, ZNF718, ZNF737, ZNF780B, ZNF790, ZNF793, ZNF808, ZNF813, ZNF829, ZNF837, ZNF843, ZNF862, ZNF879, ZNF880, ZSWIM4

Column: 41417_2022_577_MOESM1_ESM.xls-DarkOrange_DS-TCGA_HNSCC_WGCNA-DarkOrange_DS
Caption: where high expression of genes was associated with decreased 5-year survival (DS) (Supplementary File **1**)  Supplementary File 1
Genes (1458): A1CF, AAR2, AARS1, AARSD1, AASDHPPT, AATF, ABCB7, ABCE1, ABCF1, ABCF2, ABHD1, ACADL, ACD, ACER3, ACO1, ACOT9, ACP1, ACTB, ACTG1, ACTR10, ADAM18, ADAMTS15, ADISSP, ADK, ADSL, AEN, AFG1L, AGAP3, AGMO, AGPAT1, AGPAT2, AGPAT4, AGTR2, AGTRAP, AHSA1, AIDA, AIFM1, AIG1, AIMP1, AIMP2, AKIP1, AKIRIN2, AKT1, ALDH1A2, ALDOA, ALG1, ALG13, ALG2, ALG5, ALG8, ALKBH1, ALKBH3, ALKBH5, AMFR, AMZ2, ANAPC10, ANGPTL3, ANKRD30B, ANO10, ANP32A, ANXA2, ANXA3, AP1G2, AP1S1, AP2B1, AP4S1, APEX1, APH1A, APLN, APLP2, APOH, APRT, AREG, ARF1, ARF3, ARF4, ARHGDIA, ARL2, ARL2BP, ARL4D, ARL8A, ARMC10, ARMS2, ARPC1A, ARPC1B, ARPC5L, ASCC1, ASCC2, ASNSD1, ATAD1, ATAD3B, ATF6B, ATG12, ATG5, ATIC, ATP5F1E, ATP5MF, ATP5MJ, ATP6AP1, ATP6V0E1, ATP6V1C1, ATP6V1D, ATP6V1E1, ATP6V1G1, ATP6V1H, ATRAID, AUP1, B4GALT3, B4GALT7, BAALC, BABAM2, BAG3, BAG5, BAK1, BANF1, BBIP1, BCAP29, BCAP31, BCAR1, BCAR3, BCCIP, BCKDK, BCL2L13, BCL7B, BDKRB1, BECN1, BEGAIN, BEND7, BET1, BFAR, BGLAP, BHLHE23, BLCAP, BLID, BNIP3, BOD1, BOLA3, BOP1, BRF1, BRI3, BRMS1, BSG, BTBD6, BUD23, BYSL, BZW1, BZW2, C11orf24, C11orf68, C14orf119, C1GALT1, C5orf47, C6orf120, C7orf25, C8orf33, C8orf76, C9orf153, CA5A, CA9, CABS1, CALCOCO2, CALM1, CALM3, CALR, CANT1, CAPZA2, CAPZB, CARD10, CARD19, CARS2, CAV1, CAV2, CBX3, CCDC127, CCDC32, CCDC43, CCDC86, CCKBR, CCL27, CCNC, CCNK, CCNQ, CCT2, CCT3, CCT4, CCT5, CCT6A, CCT7, CCT8, CD151, CD59, CD63, CD81, CDC16, CDC27, CDCA4, CDIPT, CDK7, CDK9, CDS2, CDX4, CEBPB, CEBPZ, CEMIP2, CEP170B, CEP41, CERS2, CERS5, CETN2, CFAP20, CFC1B, CFDP1, CFL1, CGREF1, CHCHD2, CHD1L, CHIC2, CHLSN, CHMP1A, CHMP1B, CHMP4A, CHRAC1, CHURC1, CIAO2B, CIAPIN1, CINP, CISD3, CITED1, CITED4, CIZ1, CLCA1, CLDN12, CLIC1, CLK3, CLMB, CLPB, CMC2, CMC4, CMSS1, CNEP1R1, CNIH1, CNIH4, COA4, COA6, COA8, COG1, COG8, COMMD10, COMMD5, COMMD8, COMT, COPRS, COPS2, COPS5, COPS6, COPS7A, COPS8, COPZ1, COQ6, COQ9, CORO1B, CORO1C, COX11, COX16, COX7A2L, CPNE1, CREB3, CRLS1, CSNK1D, CSNK1E, CSNK2A2, CSRP1, CT45A3, CT47A1, CTDNEP1, CTNNBL1, CTSC, CTTN, CTU2, CUL4A, CYB5B, CYC1, CYCS, CYP27B1, CYRIB, DAD1, DARS1, DCAF13, DCAF4, DCTN1, DCTN5, DCUN1D5, DDIT4, DDOST, DDT, DDX19A, DDX19B, DDX24, DDX27, DDX28, DDX31, DDX41, DDX50, DDX52, DDX54, DDX56, DEFA6, DEFB119, DENR, DEPDC7, DERL1, DESI1, DEXI, DGAT1, DGUOK, DHODH, DHRS7, DHX37, DHX38, DIABLO, DKC1, DLST, DMAC1, DMRTB1, DNAAF5, DNAJA2, DNAJB12, DNAJC15, DNAJC2, DNASE1L1, DNPEP, DNTTIP1, DOLK, DOLPP1, DPAGT1, DPM2, DPP3, DRAP1, DRG1, DRG2, DSCAM, DSE, DSTN, DUS2, DUSP11, DUSP3, DUSP6, DUSP7, DVL1, DYNC1I1, DYNC1I2, DYRK4, E2F4, EBAG9, EBPL, ECD, ECI2, EDC3, EDEM2, EDIL3, EEF1D, EEF2KMT, EFNB1, EFTUD2, EGFL7, EHD2, EI24, EIF1AD, EIF1AX, EIF2AK1, EIF2B2, EIF2S1, EIF2S3, EIF3B, EIF3D, EIF3E, EIF3H, EIF3I, EIF3J, EIF3M, EIF4A1, EIF4A3, EIF4H, EIF5A, EIF5AL1, EIF5B, ELMO3, ELOA, ELOC, ELP4, EMC1, EMC2, EMC4, EMC7, EMC8, EMD, ENO1, ENTR1, ENTREP3, ENY2, EPB42, EPHX4, EPOP, ERAL1, ERCC2, ERG28, ERGIC2, ERGIC3, ERH, ERP44, ESD, ETFA, EXOSC1, EXOSC2, EXOSC3, EXOSC4, EXOSC6, EXOSC8, EZR, F3, FABP1, FADD, FAH, FAHD1, FAHD2B, FAM120A, FAM149B1, FAM177A1, FAM204A, FAM222B, FAM3A, FAM9B, FARSB, FASTKD4, FBLIM1, FBXO7, FCF1, FERD3L, FEZ1, FEZ2, FHL2, FHOD1, FIBP, FJX1, FKBP1A, FKBP3, FLII, FLOT1, FMNL2, FNDC7, FOSL1, FOXI3, FSCN1, FTH1, FTSJ1, FUNDC2, FXYD5, GABARAPL2, GALE, GALNTL5, GALT, GAPDH, GDE1, GDI1, GEMIN6, GET4, GFUS, GGCX, GINM1, GIT1, GKN2, GLA, GLRA2, GLRX5, GNAS, GNB1, GNB1L, GNB2, GNG10, GNPDA1, GNPNAT1, GOLGA6C, GORASP2, GOT2, GPALPP1, GPC4, GPI, GPN1, GPN2, GPR85, GPS1, GREB1L, GRINA, GRK1, GRN, GRPEL1, GSDME, GSTO1, GSTP1, GTF2F2, GTF2H5, GUCA2A, GUK1, GYG1, GYS1, H1-4, H2AC12, H2AC14, H2AC17, H2AC21, H2AC4, H2AC8, H2BC13, H2BC3, H2BC9, H3C7, H4C11, H4C13, H4C2, H4C5, HACD1, HADHB, HAPSTR1, HAX1, HBEGF, HDDC2, HDHD5, HERPUD2, HEXA, HGH1, HIBADH, HK1, HM13, HMGB3, HMGXB3, HNRNPC, HNRNPDL, HNRNPH2, HNRNPK, HPRT1, HRCT1, HRH1, HS1BP3, HSD17B12, HSF1, HSP90AA1, HSP90AB1, HSPA4, HSPA5, HSPD1, HSPH1, HTATIP2, HTN3, HTRA2, IAH1, IAPP, IDH3G, IDS, IER3, IFI27L2, IFNA1, IFNK, IFT20, IFTAP, IGBP1, IGF2BP1, IGSF11, IL5, ILK, IMMP2L, IMP4, IMPA1, IMPDH1, IMPDH2, INF2, INTS12, INTS15, INTS8, INVS, IPO4, IPO5, IRAK1, ISCA1, ISCA2, ISX, ITGA3, ITGB1BP1, ITPK1, IWS1, JKAMP, JMJD6, JPT1, KARS1, KCNG1, KCNK9, KCTD11, KDELR1, KDELR2, KDM1A, KIAA2013, KIF1A, KIFBP, KIFC3, KLC1, KLC2, KLHL1, KLHL29, KRT26, KRTAP13-1, KRTAP3-1, KRTCAP2, KTN1, LACTB, LACTB2, LAMP1, LAMTOR1, LAPTM4A, LASP1, LCN15, LDHA, LEMD2, LIMK1, LPCAT1, LPL, LRFN4, LRP11, LRP12, LRPAP1, LRRC41, LRRC47, LRRC52, LRRC59, LSM12, LTAP1, LTBR, LTV1, LYAR, LYSET, LYZL1, LYZL4, LZIC, M6PR, MAD1L1, MAD2L2, MAF1, MALSU1, MAN1B1, MANBAL, MANF, MAP1LC3B, MAP1LC3B2, MAP2K1, MAPK12, MAPK9, MAPKAP1, MAPKAPK3, MARCKS, MARK3, MARK4, MBD3L2, MC3R, MCRIP1, MCTS1, MDFI, MDH2, MEAK7, MED15, MED27, MED6, MEMO1, MESD, METTL1, METTL21C, METTL5, MGST3, MIF, MIMS1, MKRN3, MLF2, MMADHC, MMS19, MNAT1, MORF4L1, MORF4L2, MPHOSPH6, MPI, MPLKIP, MPO, MPV17, MPZL1, MRPL10, MRPL14, MRPL15, MRPL17, MRPL21, MRPL32, MRPL33, MRPL45, MRPL52, MRPS10, MRPS17, MRPS2, MRPS23, MRPS24, MRPS28, MRPS30, MRPS31, MRPS7, MRTO4, MSANTD3, MSRB1, MSRB2, MSS51, MT1B, MT1E, MT1F, MT1X, MT2A, MTCH1, MTERF3, MTFMT, MTFP1, MTFR1, MTHFD1L, MTHFS, MTNR1B, MTRF1L, MTX2, MUL1, MVP, MYBBP1A, MYC, MYL12A, MYL12B, MYO1C, MZT1, NAA10, NAA30, NACC1, NAE1, NAGS, NALCN, NAP1L2, NAT10, NAXE, NCLN, NDFIP1, NDFIP2, NDUFAF4, NDUFB9, NDUFS8, NDUFV3, NECAP1, NEDD8, NENF, NEU1, NFIL3, NFU1, NGDN, NIFK, NIP7, NIPSNAP2, NKAP, NKIRAS2, NKRF, NKX2-5, NKX6-2, NLE1, NLRP8, NME1, NME2, NME7, NOB1, NOC2L, NOL10, NOL11, NOLC1, NOP16, NOP58, NOX3, NPC2, NPM1, NPM3, NPS, NPY, NRGN, NSDHL, NSMCE1, NSMCE2, NSMF, NTMT1, NTPCR, NUBPL, NUDCD1, NUDCD3, NUDT10, NUDT11, NUDT15, NUFIP1, NUMB, NUP37, NUP93, NUS1, NUTF2, NXPE3, OCIAD1, OCIAD2, ODF2, OGFOD1, OLA1, OR10A6, OR13J1, OR1G1, OR1L3, OR1N1, OR2F2, OR2W1, OR4A47, OR4B1, OR51I1, OR52D1, OR52M1, OR5W2, OR6C76, OR6N1, OR7G2, ORC5, ORMDL2, OSGIN2, OST4, OSTC, OSTM1, OSTN, OTUB1, OXA1L, P4HB, PABPC1, PABPC3, PABPC4, PABPN1, PACS2, PAEP, PAGE3, PAICS, PANX1, PARK7, PARN, PATE3, PCBP1, PCDHGA2, PCDHGA4, PCDHGA7, PCDHGB1, PCGF1, PCMT1, PCOLCE2, PDAP1, PDCD2, PDE11A, PDF, PDIA3, PDIA6, PDILT, PDZD11, PELO, PES1, PEX11A, PFDN1, PFDN2, PFDN4, PFDN6, PFKP, PFN1, PGAM1, PGAM4, PGBD3, PGC, PGF, PGK1, PGK2, PGRMC1, PHB1, PHC2, PHF23, PHGR1, PHLDA3, PHOX2B, PI4K2A, PIEZO1, PIGB, PIGF, PIGH, PIGP, PIGT, PINK1, PIP4K2C, PITPNB, PJA1, PKD1L3, PKM, PLA2G15, PLCB3, PLEK2, PLEKHG3, PLK2, PLK3, PLSCR3, PMM2, PMP2, PNMA1, PNP, PNPLA4, POLD2, POLD4, POLE4, POLR1D, POLR1F, POLR1H, POLR2C, POLR2J, POMP, PP2D1, PPHLN1, PPIA, PPIAL4C, PPIB, PPID, PPIL1, PPP1CA, PPP1R11, PPP1R14B, PPP2R1A, PPP2R2D, PPP2R5C, PPP3CA, PPP3CB, PPP4C, PPP6R3, PPT2, PRAMEF5, PRDM16, PRDX4, PRDX6, PREB, PREP, PRKAG1, PRKAR1B, PRKN, PRMT5, PRMT7, PRNP, PROCR, PRORP, PRPF19, PRPF4, PRPS1, PRR7, PRTN3, PRXL2C, PSEN1, PSG11, PSMA1, PSMA2, PSMA3, PSMA6, PSMA7, PSMB1, PSMB3, PSMB5, PSMB7, PSMC1, PSMC2, PSMD10, PSMD12, PSMD14, PSMD3, PSMD6, PSMD7, PSME3, PSMF1, PSMG1, PSORS1C1, PTH2, PTP4A1, PTPN12, PTPRA, PTRH2, PTTG1IP, PUDP, PUF60, PUS3, PVR, PWP1, PWP2, PXN, PYGL, PYY, QSOX2, R3HDML, RAB11FIP5, RAB1B, RAB2A, RAB32, RAB38, RAB5C, RAB6A, RABAC1, RABEPK, RABGGTB, RAD21L1, RAD51B, RALB, RAN, RANBP1, RAP1GDS1, RARS1, RARS2, RBM18, RBM4, RBM45, RBMS2, RBP4, RCE1, RCN1, RDH11, RDH14, REEP3, REEP5, REG3A, REP15, REXO2, REXO4, RGS20, RHBDD2, RHOD, RIDA, RIOX1, RIPK2, RIPPLY1, RLIM, RMDN1, RMDN3, RNASE11, RNASEH1, RNF121, RNF139, RNF149, RNF181, RNF187, RNF26, RNF40, RNF8, RNPEP, ROMO1, RPE, RPF2, RPL10, RPL10L, RPL12, RPL13, RPL19, RPL22L1, RPL23, RPL26L1, RPL27, RPL28, RPL30, RPL35, RPL36A, RPL36AL, RPL38, RPL4, RPL7, RPL7L1, RPL8, RPN2, RPS17, RPS3, RPS4X, RPS6, RPS6KA4, RRAGA, RRAS2, RRP9, RRS1, RSL1D1, RSL24D1, RSPO4, RTCB, RTF2, RTKN, RTL8A, RTL8C, RTN4, RTRAF, RUVBL2, RYR2, S100A10, SAR1A, SART1, SBDS, SCAMP1, SCAMP3, SCFD1, SCFD2, SCYL1, SDCBP, SDF2, SEC11A, SEC14L2, SEC61A1, SEC61B, SEC61G, SEC63, SELENOS, SELENOW, SENP3, SERINC2, SET, SETD3, SF3B2, SF3B3, SF3B5, SF3B6, SFT2D1, SGCE, SGPP1, SH2D5, SH3TC2, SHARPIN, SHC1, SIGMAR1, SIL1, SIRPB1, SIVA1, SKIC2, SLC10A3, SLC12A4, SLC15A4, SLC16A1, SLC19A1, SLC20A1, SLC25A1, SLC25A13, SLC25A17, SLC25A31, SLC25A32, SLC25A39, SLC25A5, SLC25A51, SLC25A52, SLC26A3, SLC26A6, SLC2A9, SLC33A2, SLC35A2, SLC35B1, SLC35B2, SLC35C1, SLC35D2, SLC35F2, SLC35F6, SLC38A10, SLC39A1, SLC39A4, SLC39A9, SLC4A1AP, SLC50A1, SLC52A2, SLC75A1, SLC7A5, SLC7A6OS, SLC9A1, SLIRP, SLX9, SMARCD3, SMNDC1, SMS, SMTN, SMYD2, SMYD5, SNAPC3, SND1, SNRNP27, SNRPB2, SNRPC, SNRPG, SNTA1, SNW1, SNX14, SNX17, SNX3, SNX33, SNX5, SPAG11A, SPANXN3, SPATA2L, SPATA7, SPG21, SPINK4, SPMAP1, SPMIP9, SPNS1, SPP2, SPR, SPRYD3, SPRYD7, SPTLC1, SPTSSA, SQLE, SRI, SRM, SRP54, SRP68, SRPRB, SRRD, SSB, SSBP1, SSR3, ST7, STAMBP, STARD3, STAU1, STIP1, STK17A, STK24, STK25, STOML2, STON2, STX3, STX8, STYXL1, SUGT1, SULT6B1, SUMF2, SUN5, SUPT3H, SURF2, SURF4, SYAP1, SYS1, SYT3, SZRD1, TACO1, TAF1D, TAF6, TAF9, TANGO2, TANGO6, TARM1, TARS1, TATDN1, TAX1BP1, TBC1D2, TBL2, TBP, TBPL1, TCF23, TCP1, TCP11L1, TCTN3, TEAD4, TEKTL1, TERB1, TERF2, TERF2IP, TESK1, TEX10, TFDP3, TGFB1, TH, THADA, THUMPD2, TIMM17A, TIMM22, TIMM8A, TIMM9, TIPRL, TKT, TLNRD1, TM2D3, TM9SF1, TMBIM6, TMCO1, TMED2, TMED3, TMED6, TMED9, TMEM115, TMEM141, TMEM147, TMEM14B, TMEM177, TMEM179B, TMEM208, TMEM214, TMEM223, TMEM225, TMEM242, TMEM248, TMEM256, TMEM59L, TMEM60, TMEM63B, TMEM87A, TMEM9, TMEM92, TMLHE, TNFAIP1, TNFRSF12A, TNFRSF1A, TNP1, TOMM22, TOMM34, TOMM40, TOMM5, TOMM7, TOP1MT, TOR1A, TOR1B, TPCN2, TPD52L2, TPI1, TPM3, TPT1, TRAF3IP2, TRAF4, TRAM1, TRAPPC1, TRAPPC4, TRAPPC6B, TRIB3, TRIML2, TRMT112, TRMT5, TRMT61A, TSG101, TSLIG2, TSLIG3A, TSPAN31, TSPAN7, TSR1, TTC9C, TTLL11, TTPAL, TUBA1B, TUBB3, TUBB6, TXN, TXNDC12, TXNDC17, TXNDC2, TXNDC9, TXNRD2, TYRP1, TYW2, UAP1, UBAC2, UBAP2, UBE2A, UBE2D1, UBE2F, UBE2L3, UBE2O, UBE2R2, UBE2V1, UBIAD1, UBQLN1, UBTFL1, UCHL3, UCK2, UFM1, UGT3A2, UNC45A, UPP1, URGCP, USB1, USP10, USP14, USP43, UTP14A, UTP18, UTP4, UTP6, VAC14, VAPB, VARS1, VASP, VAT1, VAV2, VBP1, VCF1, VDAC1, VIPAS39, VIRMA, VKORC1, VMP1, VOPP1, VPS25, VPS26A, VPS33B, VPS35, VPS4A, VSIG1, VTA1, VTI1B, WBP4, WDR12, WDR25, WDR43, WDR46, WDR54, WDR74, WDR75, WIPI2, XPO5, XPO6, YARS1, YARS2, YBX1, YBX3, YIF1A, YIPF3, YIPF4, YIPF5, YKT6, YRDC, YWHAB, YWHAE, YWHAQ, YWHAZ, ZC3H14, ZC3H3, ZCRB1, ZDHHC12, ZDHHC16, ZDHHC24, ZDHHC4, ZDHHC7, ZDHHC9, ZFAND1, ZFAND2A, ZFP1, ZFPM1, ZFTRAF1, ZFYVE21, ZG16, ZMAT2, ZNF277, ZNF385A, ZNF410, ZNF593, ZNF622, ZNF679, ZNRD2, ZP3, ZPR1, ZYX
